Gene lists read by software from the paper's tables and supplementary files (Rummagene). Names were converted to human gene symbols, whatever the organism studied; row order is not kept.

Genes (7): KRT3, KRT9, KRT7, KRT10, KRT4, KRT5, KRT1
Column: fpubh-12-1296869.nxml-Table_2-Items

Paper: PMC10861797
